Paper: PMC9868123
Gene lists read by software from the paper's tables and supplementary files (Rummagene). Names were converted to human gene symbols, whatever the organism studied; row order is not kept.

Column: 41420_2023_1327_MOESM4_ESM.docx-0-Genes
Caption: normalize the data. The primer information used in this study was in Supplementary Table **1**  Supplementary Table 1
Genes (19): ALKBH5, CBX5, CD44, FTO, GAPDH, METTL14, METTL3, MGMT, MLH1, MPG, MSH2, MSH6, PROM1, RBM15, SOX2, VIRMA, WTAP, XPC, XRCC3
